Paper: PMC4351529
Gene lists read by software from the paper's tables and supplementary files (Rummagene). Names were converted to human gene symbols, whatever the organism studied; row order is not kept.

Column: srep08826-s1.doc-0-Gene_Symbol
Caption: Supplementary InformationSupplementary information
Genes (7): RAF1, DNMT3B, GDF3, POU5F1, GABRB3, SOX2, CRIPTO
